Paper: PMC9581576
Gene lists read by software from the paper's tables and supplementary files (Rummagene). Names were converted to human gene symbols, whatever the organism studied; row order is not kept.

Column: enu-eN-NWR-0238-22-s09.docx-0-Gene_name
Genes (20): SGK1, ADORA2A, RELN, DRD1, TLR7, IL1B, HES1, MAPK10, CD68, NTS, CDKN1A, OXT, MAP4K1, HTR1A, GNG8, PPP1R1B, FKBP5, MAP4K2, GRIN1, HTR2A
